Gene lists read by software from the paper's tables and supplementary files (Rummagene). Names were converted to human gene symbols, whatever the organism studied; row order is not kept.

Genes (5): VMP1 BCL3 CRP NR3C1 AIM2
Column: main.nxml--Gene
Caption: compared between hazardous and non-hazardous groups using separate unpaired t-tests. Results are summarized in **Table 2**  DNA methylation sites associated with CRP and inflammationNR3C1AIM2CRPTMEM49BCL3MIR21

Paper: PMC9468507
